Paper: PMC10757821
Source: Rummagene, which extracts columns of genes from supplementary tables. Genes are given as human symbols even where the study used another organism, and not in the table's order.

Column: fcimb-13-1257683.nxml--Target_gene
Caption: Research, Cambridge, United Kingdom. The primer sequences used in this study are shown in **Table 1**  List of primers used in the studyACE2HDAC1HDAC2TMPRSS2L34ACE2 promoterTMPRSS2 promoterRPL30 promoter
Genes (5): HDAC2 ACE2 RPL34 HDAC1 TMPRSS2
